Paper: PMC8504130
Source: Rummagene, which extracts columns of genes from supplementary tables. Genes are given as human symbols even where the study used another organism, and not in the table's order.

Column: 13073_2021_967_MOESM6_ESM.xlsx-Additional_File_6-gene_id
Caption: (gene expression and methylation residuals) from each treatment condition was performed with the FastQTL [**6**]  Additional file 6:. FastQTL eQTL mapping results for vehicle-treated AECs (FDR< 0.05)
Genes (1051): A4GALT ABAT ABCC3 ABCF3 ABHD4 ABHD8 ABL1 ABLIM3 ACAA2 ADAMTS6 ADAMTSL4 ADAT1 ADCK1 ADGRL1 ADH7 ADPGK AFAP1 AFAP1L1 AFG2B AGAP3 AGER AGL AHI1 AIRIM AKIRIN1 AKNA AKR7A2 ALDH16A1 ALDH3B2 ALDH5A1 ALKBH5 ALKBH8 AMTN ANAPC13 ANGEL2 ANKK1 ANKRD36 ANKRD39 ANKRD49 ANKS6 ANLN AP1AR AP1M2 AP3B1 AP3M2 AP5Z1 APIP APOBEC3G APPL2 AREG ARFGAP3 ARHGAP25 ARHGAP33 ARHGAP44 ARHGAP8 ARHGEF11 ARHGEF19 ARHGEF26 ARHGEF28 ARL16 ARL3 ARMC1 ARPC3 ARPC5 ASAH2B ASCC3 ASPHD2 ATAD2 ATE1 ATF6 ATF7IP2 ATG10 ATG14 ATG16L1 ATG16L2 ATL3 ATP11A ATP11B ATP23 ATP2C2 ATP5MC2 ATP5MF ATP6V0A2 ATP6V1A ATP6V1D ATP7B ATXN2 B3GLCT B4GALT2 B4GALT4 BAIAP2L1 BAK1 BBS2 BCKDHB BIN3 BKGD BLTP3B BNIP1 BRI3 BSDC1 BTBD9 BTN2A2 BTN3A2 BUD13 BZW2 C11orf58 C12orf60 C14orf39 C14orf93 C18orf54 C19orf33 C19orf47 C19orf53 C1QBP C4orf33 C6orf120 C8orf58 CABLES2 CADM1 CALCOCO1 CAPN12 CAPRIN2 CAPS2 CARD8 CASP10 CAST CAT CAV2 CBLN3 CCDC127 CCDC32 CCDC69 CCDC9 CCHCR1 CCNG2 CCNO CCT5 CCT6B CD46 CD81 CDA CDC26 CDK2AP1 CDKN2AIP CDR2L CDS2 CEBPZ CENPF CENPK CENPQ CENPU CENPV CENPX CEP128 CEP164 CEP57 CEP57L1 CEP72 CERS5 CGNL1 CHCHD2 CHCHD3 CHEK1 CHMP1A CHMP2B CHST10 CHST15 CHURC1 CIAPIN1 CKB CKMT1A CLASP2 CLDN11 CLDN15 CLDN7 CLEC2B CLK1 CMTM4 CNKSR3 CNTLN CNTN1 COA6 COA8 COG5 COG6 COG7 COL8A1 COPG2 COPRS COQ3 COQ8B COX10 COX11 COX5B COX7A2L CPNE1 CPNE3 CPQ CPS1 CPSF1 CRCT1 CREB1 CRELD2 CRYZ CSNK2A2 CTBS CTSS CTTNBP2NL CUL7 CWF19L1 CWF19L2 CXXC1 CYB5R3 CYB5R4 CYBRD1 CYP4F11 CYP4V2 CYYR1 CZIB DAXX DCAF10 DCAF13 DCAF15 DCAKD DCPS DCTN5 DDAH1 DDB2 DDX11 DDX17 DDX42 DDX50 DDX51 DDX59 DDX60L DEAF1 DECR2 DENND2D DENND3 DENND4C DENND6B DESI2 DFFB DGCR6 DHX15 DHX38 DLG5 DMRT2 DNAJB5 DNAJC15 DOCK6 DPH3 DRC8 DSEL DSG2 DSG3 DTX2 DUOXA1 DUS3L DUSP28 DUSP3 DXO DYNC1I2 DYNC2I1 E2F7 EARS2 EBPL ECI1 ECM1 EEF1D EFEMP1 EFEMP2 EFS EHBP1 EIF2AK1 EIF2B1 EIF2B2 EIF4E3 EIF5A ELOVL4 ELP1 ELP5 EMC1 EMC9 EME2 EML3 ENAH ENOSF1 ENPP4 ENTPD5 ENTREP1 EPCAM EPS15 EPS8L1 ERAP1 ERAP2 ERGIC2 ERGIC3 ERI1 ERI2 ERO1B ERV3-1 ESD ESS2 ESYT2 ETFDH ETV3 EVI5 EXOC4 F2R FAHD1 FAM171B FAM174B FAM174C FAM20B FANCA FARP2 FASTKD4 FBN2 FBXL18 FBXL4 FBXO27 FBXW11 FBXW8 FERRY3 FGD4 FGD6 FGFR1 FGFR1OP2 FHL3 FIBP FILIP1L FIS1 FKBP14 FLG FLYWCH2 FMN1 FMNL2 FN1 FN3KRP FOXQ1 FOXRED1 FSIP1 FST FTSJ3 FUT2 FXN FZD5 G0S2 GAA GAD1 GAK GALC GALNS GALNT10 GATAD2A GATM GBP3 GCAT GCDH GCNT1 GCOM1 GDI2 GGA1 GLB1L2 GLB1L3 GLIS3 GMCL1 GMDS GNAL GNPTAB GOLGA1 GON7 GPATCH3 GPR85 GPS2 GPX4 GRHL1 GRHPR GRIN3B GRK4 GRK5 GRTP1 GSAP GSDMC GSDMD GSK3B GSKIP GSTA4 GSTM3 GSTO2 GSTZ1 GTF3A GUCA1B GXYLT1 GYG1 H6PD HACD2 HAS3 HAUS4 HDDC2 HDHD2 HEATR6 HEMK2 HES2 HID1 HINT1 HIP1 HLA-A HLA-C HLA-DMA HLA-G HLCS HMCES HMGN1 HMGN2 HPCAL1 HS3ST1 HSBP1L1 HSD17B12 HSD17B7 HSDL2 HSPA1B HSPH1 HTR7 HYLS1 IDH3A IFI27L1 IFI27L2 IFIT5 IFT122 IFT80 IGFBP3 IL11 IL1A IL1R2 IL20RB IMMT IMP4 IMPA2 INIP INVS IPO8 IQCB1 IQSEC1 IRAK1BP1 IRF5 ITM2B ITPRIPL1 JARID2 KANSL1 KANSL2 KAT5 KAT8 KCNG1 KCNMB4 KCNS3 KCTD10 KCTD7 KDM3B KDM4B KIAA1614 KIFBP KITLG KLF12 KLHDC4 KLHL5 KLHL7 KLK6 KRI1 KRIT1 KRT34 KRT6C KYAT3 L2HGDH L3HYPDH LARS2 LDAH LGALS9 LIPG LLGL2 LNPEP LOXL2 LRCH4 LRFN4 LRMDA LRP11 LRPAP1 LRPPRC LRRC20 LRRC23 LRRC27 LRRC61 LSM2 LTV1 LUC7L3 LY6D LY6K LYLDT1 LYNX1 LYPD3 MAN2B1 MANBA MAP4K4 MAP4K5 MAPK15 MAPK3 MARK3 MARVELD3 MASTL MATCAP2 MATN3 MBLAC2 MCM10 MCM3AP MCM9 MCOLN3 MCRS1 ME3 MED19 MED27 MED28 MEF2A MEGF9 MEST METAP1D METRNL METTL2B MFAP2 MFGE8 MFN1 MFN2 MFSD6 MGMT MGST3 MICA MICB MICU1 MIMS1 MIS12 MKS1 MLH3 MMP1 MMP24OS MMUT MOCOS MPI MPZL3 MRE11 MRI1 MRPL1 MRPL14 MRPL18 MRPL21 MRPL34 MRPL36 MRPL39 MRPL54 MRPL57 MSANTD4 MTFR1 MTO1 MTSS1 MVB12B MVP MXI1 MYO1D MYORG MYRF MZT2A MZT2B N4BP2 NAB1 NAPRT NARF NAV1 NBEA NBPF3 NCAPG2 NDE1 NDUFA10 NDUFAF1 NDUFAF3 NDUFB2 NDUFS5 NELFCD NEMP2 NEU1 NFASC NFATC1 NFKBIZ NFU1 NGF NIN NIPAL4 NLRP1 NME7 NNT NOD2 NOL9 NR2C2 NSA2 NSMCE3 NSUN2 NT5C3B NT5E NTAQ1 NUB1 NUDT14 NUDT15 NUP205 NUP35 NUP43 OAT OBSCN OBSL1 OPN1SW ORMDL1 ORMDL3 OSBPL2 OSGEPL1 OTULIN P2RX4 P3H2 PACC1 PACRGL PADI3 PAK1 PAWR PCBD1 PCF11 PDE7A PDE8B PDF PDHX PDLIM4 PDXK PDZD8 PELI1 PELO PEPD PEX11A PEX11G PEX6 PEX7 PFDN4 PGAP6 PGD PGLYRP4 PHYH PHYHD1 PIAS2 PIBF1 PICALM PIGF PIGN PIGP PIGV PIK3C2A PIK3C3 PIK3R4 PILRB PITPNM2 PITPNM3 PITRM1 PKMYT1 PLA2R1 PLB1 PLCL2 PLEC PLEKHF1 PLEKHG3 PLPP5 PLTP PMM1 PNP POFUT3 POGLUT1 POGLUT3 POLE4 POLR1B POLR1C POLR1D POLR3H POMGNT2 POMZP3 PPCDC PPFIBP2 PPIL2 PPIL3 PPP1R12B PPP1R3D PPP2R1A PPP2R3A PPP2R5E PPP3CC PPP6R1 PPT1 PRADC1 PRELID1 PREPL PRKAB1 PRKCA PRPF31 PRR13 PRSS12 PRSS22 PRXL2A PSAP PSCA PSEN2 PSMC4 PSMC5 PSMF1 PSORS1C1 PTGFRN PTHLH PTPRA PUS1 PXDC1 PXK PXYLP1 PYGB PYGL PYROXD1 PYROXD2 QRICH2 R3HCC1L RAB1A RAB27A RAB38 RABAC1 RAD9A RAET1E RAET1G RAP1GAP2 RAP1GDS1 RASSF6 RBCK1 RBM43 RBM45 RC3H2 RCN1 RECQL RFWD3 RGL1 RHBDL2 RIC3 RIC8A RMI2 RNF111 RNH1 RP1L1 RPA3 RPAP1 RPE RPL12 RPL23A RPL27A RPL38 RPL39L RPL7L1 RPL9 RPP14 RPP25 RPS28 RPS6KA5 RPS6KB1 RPS6KB2 RPSA RSL1D1 RTKN2 RTL10 RUFY2 RUSC2 RWDD2B SAA1 SACK1A SACK1B SACK1D SACS SAMD12 SAMM50 SAP30L SAR1A SAXO6 SCAMP1 SCN4B SCO1 SCPEP1 SDHA SELENOH SELENOO SEPTIN11 SEPTIN2 SERINC2 SERPINB7 SERPINB9 SERPINF1 SERPINF2 SERTAD4 SESTD1 SETD9 SFMBT1 SGPL1 SH3GLB2 SH3YL1 SHLD3 SHMT1 SHROOM3 SHTN1 SIRAL2 SKIC2 SLC15A2 SLC16A4 SLC1A4 SLC22A23 SLC22A3 SLC25A1 SLC25A42 SLC27A4 SLC2A13 SLC2A8 SLC2A9 SLC39A11 SLC39A14 SLC44A3 SLC66A2 SLC6A6 SLC71A1 SLC71A2 SLC8B1 SMARCA4 SMARCB1 SMC2 SMUG1 SNAP29 SNAP47 SNX19 SOAT1 SOX21 SOX9 SPAG7 SPATA20 SPATA6L SPDEF SPG21 SPG7 SPINK5 SPMIP8 SPRR1A SPRR1B SPRY2 SPTLC3 SRP19 SRP72 SRR ST14 ST3GAL4 ST6GALNAC1 STAM2 STK17B STMP1 STON2 STPG1 SUCLG2 SUDS3 SUMF1 SUN1 SURF1 SYBU SYDE2 TAF1B TAF1C TAP2 TBC1D23 TBC1D9 TBCD TBCK TBKBP1 TC2N TCTN2 TDRP TEX261 TFAP2C TFB1M TFIP11 TGFBR3 TGM2 TGOLN2 THEM4 THEM6 THNSL2 TIMELESS TIMM10 TIMM29 TIPIN TLCD2 TLL1 TLN2 TLR6 TM9SF1 TMA16 TMBIM1 TMBIM4 TMC4 TMEM126B TMEM135 TMEM222 TMEM230 TMEM231 TMEM245 TMEM263 TMEM38B TMEM69 TMEM80 TMEM87A TMEM9 TMX3 TNFRSF19 TOMM22 TOR1AIP1 TOR1AIP2 TOR3A TP53I3 TPD52L1 TPGS2 TPST1 TRAPPC4 TRDMT1 TRIM23 TRIM26 TRIM4 TRIM66 TRIM68 TRIOBP TRMT10B TRMT61B TRRAP TSGA10 TSNARE1 TTC32 TTC38 TTC9C TTK TTLL12 TTLL4 TTLL7 TTYH3 TVP23B TWSG1 TXNDC15 TXNL4A U2AF1L4 UBA6 UBE2G1 UBL3 UBOX5 UBXN4 UCHL3 UCP2 ULBP1 ULK4 UPF3A UPK2 UPK3B URB1 URGCP UROS USP49 VAC14 VAMP2 VAMP5 VAMP8 VANGL1 VARS2 VASN VASP VDAC2 VEGFC VPS11 VPS13A VPS26B VPS8 VWA8 VWDE WARS2 WASHC2A WASHC3 WDFY2 WDPCP WDR11 WDR18 WDR4 WDR45B WDR5B WDR6 WNT4 XPR1 XRRA1 YIF1B YME1L1 YWHAG YWHAQ ZBED11 ZBED6 ZBTB39 ZBTB49 ZDHHC20 ZDHHC7 ZFAND2A ZFP1 ZFP3 ZFYVE19 ZG16B ZKSCAN3 ZNF215 ZNF266 ZNF304 ZNF329 ZNF334 ZNF354A ZNF365 ZNF419 ZNF487 ZNF500 ZNF528 ZNF550 ZNF554 ZNF561 ZNF568 ZNF569 ZNF587 ZNF589 ZNF594 ZNF613 ZNF653 ZNF697 ZNF701 ZNF736 ZNF766 ZNF770 ZNF774 ZNF790 ZNF839 ZNF85 ZNF862 ZNF880 ZNG1A ZSCAN26 ZSCAN9

Column: 13073_2021_Article_967.nxml--Gene; 13073_2021_967_MOESM10_ESM.xlsx-Table_S4-Table_S4_moloc_results_for_molecular_QTL-GWAS_pairs_and_triplets; 13073_2021_967_MOESM10_ESM.xlsx-Table_S5-Table_S5_Asthma_GWAS_risk_allele_effects_on_gene_expression_and_DNA_methylation
Caption: DNA methylation in colocalized triplets, we performed Mendelian randomization (MR) for each of the 2**4**  Mendelian randomization results of gene expression and DNA methylation identified from colocalization triplets. We considered the relationship between DNA methylation and gene expression to be causal if the adjusted P value ≤ 0.05PadjFLG-AS1FLGSLC15A2FGFR4IRF5RBM4BRBM14EFEMP2PACS1ORMDL3ERBB2SMARCE1ACO2PMM1
Genes (13): ACO2 EFEMP2 ERBB2 FGFR4 FLG IRF5 ORMDL3 PACS1 PMM1 RBM14 RBM4B SLC15A2 SMARCE1

Column: 13073_2021_967_MOESM7_ESM.xlsx-Additional_File_7-gene_id
Caption: kb total from a CpG [65] for eQTL (Additional file 6 [vehicle], Additional file **7**)  Additional file 7:. FastQTL eQTL mapping results for RV-treated AECs (FDR< 0.05)
Genes (950): ABAT ABCA12 ABCB8 ABHD10 ABHD4 ABL1 ABLIM3 ACAD8 ACADSB ACCS ACO2 ACTMAP ACTR8 ADAMTSL4 ADAT1 ADCK1 ADGRL1 ADH7 AEBP2 AFAP1 AFAP1L1 AHI1 AJAP1 AKAP6 AKIRIN1 ALDH16A1 ALDH1B1 ALDH1L1 ALDH5A1 ALDH9A1 ALG8 ALKBH5 AMACR AMTN ANAPC13 ANAPC15 ANKDD1A ANKRD10 ANKRD29 ANKS6 ANKUB1 ANTXR2 AP1S1 AP3M2 AP3S2 AP4M1 APIP APPL2 ARF3 ARFGAP3 ARHGAP17 ARHGAP32 ARHGAP8 ARHGDIB ARHGEF19 ARHGEF35 ARHGEF39 ARL14EP ARL16 ARLN ARMC1 ARMC7 ARMC9 ARPC3 ARPC5 ASAP3 ASPHD2 ATF6B ATF7IP2 ATG10 ATG16L1 ATP11B ATP2C2 ATP5PO ATP6V1E2 ATPAF2 AVEN AXL B3GALT9 BACH2 BAIAP2L1 BBS2 BCL10 BCL11A BET1L BHLHE41 BKGD BLM BORCS7 BRCA2 BRI3 BRWD1 BTBD10 BTBD9 BTN3A2 C19orf53 C4orf33 C5orf63 C6orf47 CADM1 CAMTA2 CAP1 CAPRIN2 CAPS2 CARD8 CASP10 CAST CAT CATSPER2 CBLN3 CBX7 CCBE1 CCDC142 CCDC32 CCDC59 CCDC71L CCDC88A CCDC90B CCDC91 CCHCR1 CCNK CCNO CCT6B CCT8 CD55 CDA CDC16 CDC26 CDH1 CDH26 CEBPZ CELSR2 CENPQ CENPU CEP68 CFAP20DC CFAP263 CHEK1 CHMP2B CHPT1 CHST2 CHURC1 CISD2 CKB CKMT1A CLASP2 CLDN11 CLDND1 CLEC2B CLNS1A CMSS1 CNTN1 COG5 COG7 COL17A1 COL8A1 COPG2 COQ5 CORO6 CPNE1 CPNE3 CPS1 CPSF1 CRAT CRELD2 CRIPT CRLF3 CRYZ CTNS CTSF CTSS CTSV CTTNBP2NL CUL5 CUTA CWF19L2 CYB5A CYBA CYBRD1 CYC1 CYLD CYP4F11 CYP4V2 CYSRT1 DACT2 DARS1 DCAKD DCLRE1A DCTN5 DDAH2 DDOST DDX1 DDX42 DDX51 DDX59 DECR1 DESI1 DFFB DGCR6 DGCR6L DGKQ DHRS1 DHTKD1 DHX15 DHX57 DLG1 DLG5 DNAJC15 DNAJC18 DNAJC21 DNHD1 DNMBP DOCK6 DOP1B DPH3 DPH6 DRC8 DSEL DSG3 DTNB DTX2 DUS3L DYNC1I2 DYNC2I1 DYNLL1 EAPP EBPL ECI1 ECM1 EEF1AKMT3 EFEMP1 EFEMP2 EGLN3 EHBP1 EIF2AK1 EIF2B2 EIF3A ELAC2 ELF1 ELP5 EMC9 ENAH ENTREP1 EPCAM EPDR1 EPHB4 ERAP1 ERAP2 ERGIC2 ERGIC3 ERI1 ERLEC1 ERO1B ERV3-1 ESYT2 EXOC2 FADD FAH FAHD1 FAM20B FANCA FASTKD2 FBN2 FBXO10 FBXO17 FGD4 FGFR1 FGFR4 FIBP FILIP1L FKBP11 FLG FLYWCH1 FN3KRP FOCAD FOXQ1 FOXRED1 FRAT1 FSIP1 FTO FTSJ3 FUBP3 FUCA1 FUT2 FYB1 FZD6 FZD8 G0S2 G3BP2 GAA GAD1 GALNS GALNT10 GAS6 GATM GBA2 GBP3 GCAT GCDH GCLM GCNT1 GGA1 GID8 GLB1L3 GMCL1 GMDS GNA12 GNA15 GNAQ GOLGA8B GPANK1 GPR155 GPX1 GRHL1 GRHPR GRIN3B GRIP1 GRK3 GRK4 GRK5 GRTP1 GSAP GSDMC GSKIP GSTM3 GSTO2 GSTP1 GSTZ1 GTF2H5 GTF3A GUF1 GXYLT1 H6PD HACE1 HARS2 HAUS1 HDDC2 HEATR6 HEBP2 HEMK2 HLA-A HLA-C HLA-DMA HLA-G HMGN1 HOMER2 HPCAL1 HS1BP3 HSD17B11 HSD17B12 HSD17B8 HSDL2 HSPA4L HTR7 HUS1 ICA1 IFFO2 IFI27L1 IFNAR1 IGFL1 IL20RB IL33 IMP4 IMPACT INAVA INSIG2 INTS4 IPO11 IPO8 IQCB1 IRF5 ITGB4 ITGB5 ITM2B ITPR3 IVD JMJD7-PLA2G4B KALRN KANSL2 KAT8 KCNMB4 KCNS3 KCTD20 KHNYN KIAA1217 KIF26B KLF3 KLHDC8B KLHL24 KLHL25 KLHL29 KLK10 KMT2A KRI1 KRT34 KRT6A KRT6C KYAT3 L2HGDH LAMTOR1 LAP3 LAPTM4B LARS2 LDAH LEMD3 LIPG LLGL1 LLPH LMF1 LMO4 LOXL2 LPGAT1 LPIN2 LRP11 LRPPRC LRRC20 LRRC27 LRRC57 LRRC61 LRRC8E LRWD1 LSM2 LY6D LY6K LYLDT1 LYPD3 LYPLA1 MAB21L4 MANBA MAP3K11 MAPDA MAPK15 MAPK3 MAPRE1 MATCAP2 MATN3 MBTPS1 MCAT MCOLN3 MDGA1 MED17 MED21 MEGF9 METTL2B METTL3 MFAP3 MFGE8 MFSD2A MFSD6 MGMT MGST3 MICA MICB MICU2 MIPEP MLF1 MLH3 MME MMP1 MMP24OS MMP9 MMUT MPC1 MPHOSPH6 MPI MPND MPZL3 MRI1 MRPL10 MRPL21 MRPL30 MRPL34 MRPL42 MRPL48 MRPL54 MRS2 MTCH1 MTNAP1 MTO1 MTSS1 MUL1 MXI1 MXRA7 MXRA8 NAAA NAB1 NACAD NAF1 NANS NAPG NAPRT NAV1 NBEA NBPF3 NCOR1 NDUFA12 NDUFA3 NDUFAF1 NDUFB1 NDUFB2 NDUFC2 NDUFS5 NEDD4L NEK3 NELFCD NEMP2 NF2 NFE2L2 NGDN NIN NIPAL2 NIPAL4 NLN NLRP1 NMB NMRAL1 NMRK1 NMU NNT NOMO3 NOP16 NPC1 NPR3 NRBP1 NRIP3 NRP2 NSUN2 NT5C3B NT5DC2 NTAQ1 NUBPL NUCB2 NUDT14 NUDT21 NUP188 NUP43 NXPH4 OBSCN ORMDL3 OSCP1 OSGEP OTUB2 P3H2 PABPC4 PACRGL PADI3 PAK2 PALMD PANK4 PAPOLG PARP4 PCCB PDE8A PDE8B PDGFB PDHX PDLIM4 PDXK PDZD8 PEDS1 PEX11G PEX19 PEX6 PGAP6 PGD PGLYRP4 PHACTR4 PHF1 PHLDB3 PHYH PHYHD1 PIGH PIGN PIGP PIGQ PILRB PITRM1 PKIA PLA2R1 PLCB4 PLD3 PLEC PLEKHA1 PLEKHF1 PLEKHG1 PLEKHH3 PLLP PLTP PMM1 PNPLA3 PNPT1 POGLUT3 POLG POLR1D POLR1H POLR2E POMT2 POMZP3 PPA1 PPIE PPIL3 PPIL4 PPP1R3D PPP2R3C PPP2R5A PPP3R1 PPP4R4 PPT1 PPT2 PRADC1 PREPL PRKCA PRKG2 PRRC1 PSAP PSCA PSMC3IP PSMC5 PSORS1C1 PSPC1 PTGFRN PTGS2 PTHLH PTK2 PTPA PTPN12 PTTG1IP PVR PYGL PYROXD1 PYROXD2 QDPR R3HCC1 RAB3GAP1 RAB3GAP2 RAB3IP RAB8B RABGGTA RAC1 RAD51C RAET1E RASSF6 RB1CC1 RBM14 RBP5 RCBTB1 RCN1 RFWD3 RGS14 RGS19 RGS5 RHOBTB2 RHPN2 RMI2 RNF213 RNF24 RNF34 RPA3 RPAP1 RPL12 RPL27A RPL30 RPL36AL RPL39L RPL9 RPP25 RPS12 RPS27L RPS28 RPS6KB2 RPSA RRN3 RRS1 RSRC2 RTL10 RUBCN RUFY2 RWDD2B S100A3 SAA1 SACK1A SACS SAMD10 SAMD12 SAP130 SAR1A SAV1 SCPEP1 SCRN2 SDHA SDK2 SEC61A1 SECISBP2L SELENOF SELENOO SEPTIN2 SERGEF SERPINF1 SESTD1 SETD9 SF1 SGO1 SH3BGRL2 SH3D19 SH3GLB2 SH3TC1 SH3YL1 SHMT1 SHROOM3 SHTN1 SKIC2 SKIC3 SLC12A2 SLC16A9 SLC18B1 SLC1A4 SLC24A1 SLC25A1 SLC25A26 SLC2A8 SLC2A9 SLC35D4 SLC35F2 SLC38A7 SLC39A10 SLC41A1 SLC66A2 SLC67A1 SLC8A1 SLFN5 SMAD2 SMARCB1 SMC2 SMC4 SMIM20 SMPD2 SMU1 SMUG1 SMURF2 SNRPE SNX19 SOCS2 SOD1 SOWAHB SOX12 SP100 SPAG7 SPATA20 SPATA6L SPC24 SPDEF SPG21 SPINK5 SPIRE2 SPMIP8 SPOPL SPOUT1 SPRR1A SPTLC3 SREBF1 SRR ST3GAL5 ST3GAL6 ST6GALNAC1 ST6GALNAC2 STING1 STK17B STMP1 STOX2 STPG1 STX8 STXBP5 SUMF2 SURF1 SUSD6 SYBU SYNGR2 SYNJ2 SYS1 SYTL1 TAF1B TAF1C TAF6 TAMM41 TAP1 TAP2 TBC1D23 TBKBP1 TCAIM TCF4 TECPR2 TENM4 TENT4A TFAP2C TGDS TGFBR3 TGM1 TGM2 TGOLN2 THEM4 THEM6 THNSL2 THRAP3 TIMELESS TIMM50 TK2 TLL1 TLR6 TMA16 TMBIM4 TMC4 TMEM143 TMEM184A TMEM186 TMEM217 TMEM245 TMEM38A TMEM38B TMEM80 TMEM9 TMTC4 TMX3 TNFRSF19 TNFSF15 TNKS TNPO3 TOMM34 TOR1AIP1 TOR3A TP53I13 TP53I3 TPD52L1 TPPP TPST1 TRA2A TRAF3IP3 TRAPPC4 TRIM23 TRIM4 TRIM56 TRIM66 TRIOBP TRIP10 TRMT5 TRMT61B TRPC1 TSFM TSG101 TSKU TSNARE1 TSPAN9 TTC12 TTC3 TTC32 TTC4 TTLL12 TUSC3 TVP23B TXNDC15 TXNL4A TXNRD1 TYSND1 TYW1 UBA6 UBE3C UBN1 UBN2 UBXN2B ULK4 UNC5B UPK1B URGCP USB1 USP3 USP34 USP37 USP54 USP7 VAC14 VAMP5 VAMP8 VARS2 VIRMA VPS11 VPS13A VWA8 VWDE WARS2 WASHC3 WDR18 WDR41 WDR6 WDSUB1 WIPI1 WLS WNT4 WWP2 XAB2 XRRA1 XXYLT1 YARS2 YBEY YTHDC2 YWHAG YWHAQ ZBED11 ZBTB1 ZBTB22 ZBTB44 ZBTB5 ZC3H15 ZC3H7A ZCCHC4 ZFAND1 ZFAND2A ZFP1 ZFP69 ZG16B ZKSCAN3 ZMPSTE24 ZNF112 ZNF175 ZNF215 ZNF266 ZNF302 ZNF334 ZNF354A ZNF365 ZNF37A ZNF391 ZNF417 ZNF429 ZNF487 ZNF507 ZNF550 ZNF554 ZNF561 ZNF582 ZNF605 ZNF611 ZNF649 ZNF697 ZNF74 ZNF783 ZNF79 ZNF814 ZNF85 ZNF880 ZSCAN31 ZSCAN9
